Source: Rummagene, which extracts columns of genes from supplementary tables. Genes are given as human symbols even where the study used another organism, and not in the table's order.

Genes (2159): A2ML1, AASDHPPT, AATF, ABCA1, ABCA13, ABCC1, ABCC3, ABCG4, ABHD10, ABHD17B, ABHD2, ABHD4, ABI1, ABI3BP, ABLIM1, ABLIM3, ACAA1, ACAT1, ACAT2, ACBD6, ACLY, ACO1, ACOT13, ACOT7, ACP2, ACP5, ACP6, ACSL1, ACSL3, ACSS2, ACTR6, ADAM12, ADAM19, ADAMTS1, ADAMTS15, ADAMTS6, ADAMTS7, ADAP1, ADAR, ADARB1, ADGRA3, ADGRE2, ADGRE5, ADGRF1, ADGRG6, ADGRL2, ADGRL4, ADIPOR1, ADIPOR2, ADIRF, ADNP, ADPRM, ADSL, ADTRP, AFG3L2, AGR2, AGRN, AGTPBP1, AHCY, AK4, AKAP12, AKAP13, AKNA, AKR1B1, AKR1C1, AKR1C2, AKR1C3, AKR1E2, AKT3, ALDH18A1, ALDH1L2, ALDH3A1, ALDH3B1, ALDH3B2, ALDOC, ALG2, ALKBH3, ALKBH5, ALOX12B, ALOX5AP, ALPK1, ANAPC16, ANKRD22, ANKRD28, ANKRD35, ANKRD6, ANO7, ANO9, ANP32B, ANPEP, ANXA1, ANXA6, ANXA9, AOX1, AP1S3, AP2A2, AP3D1, AP3M2, APOBEC3D, APOBEC3F, APOBEC3G, APOC1, APOD, APOE, APOL1, APOL2, APOL3, APOLD1, AQP3, ARF6, ARFIP2, ARG2, ARHGAP11B, ARHGAP27, ARHGAP32, ARHGAP44, ARHGDIA, ARHGEF18, ARHGEF5, ARK2C, ARL15, ARL3, ARL5B, ARL8A, ARLN, ARPC1B, ARPC5, ARSB, ARSD, ASNS, ASS1, ATF3, ATF4, ATF5, ATG10, ATG4A, ATG9B, ATIC, ATP10B, ATP10D, ATP12A, ATP13A2, ATP13A4, ATP6V0D2, ATP6V1C2, ATP8B1, ATRN, AXL, AZGP1, AZI2, B2M, B3GNT2, B3GNT3, B4GALNT3, B4GALT5, B9D1, BAG2, BAIAP2L2, BAMBI, BANF1, BARX2, BAZ2B, BBOX1, BCAR1, BCAS1, BCAT1, BCL11A, BCL2L11, BCL2L12, BDKRB1, BEST1, BET1, BEX2, BEX4, BGN, BHLHE41, BIN1, BIRC3, BLID, BMP1, BMP2, BMP4, BMPR1B, BNC1, BNIPL, BPGM, BPIFC, BST2, BTBD2, BTN3A1, BTN3A2, BTN3A3, BZW1, C12orf75, C19orf18, C1D, C1QBP, C1QTNF1, C1R, C1RL, C1S, C1orf116, C1orf74, C2CD2, C3, C6orf132, C8orf34, CA1, CA5B, CA9, CAB39L, CABLES2, CACHD1, CACNA2D3, CACNB1, CACNB3, CACNG4, CACYBP, CADM1, CADPS2, CALD1, CALML3, CALR, CALU, CAMK2N1, CAPN14, CAPN3, CAPN6, CAPNS2, CAPRIN2, CARD11, CARS2, CASP14, CASP4, CASP5, CASZ1, CBLB, CBR1, CBS, CBX4, CBX6, CCBE1, CCDC102B, CCDC112, CCDC122, CCDC146, CCDC149, CCDC18, CCDC51, CCDC8, CCL2, CCL20, CCL22, CCNA1, CCNG1, CCNH, CD109, CD164, CD24, CD2AP, CD36, CD40, CD59, CD68, CD74, CD82, CD86, CDA, CDC123, CDC25B, CDC6, CDH11, CDH13, CDH2, CDH3, CDH4, CDH8, CDIPT, CDK13, CDK14, CDK20, CDK2AP2, CDK4, CDK5R1, CDK6, CDKAL1, CDKL2, CDON, CDSN, CDYL2, CEACAM1, CEACAM3, CEACAM5, CEACAM6, CEACAM7, CEACAM8, CEBPG, CEP120, CEP295NL, CEP57, CEP70, CEP78, CEPT1, CERS4, CES3, CFAP20, CFAP36, CFAP68, CFH, CFI, CFL2, CFLAR, CGN, CHCHD7, CHML, CHMP3, CHMP5, CHORDC1, CHPF2, CHRNB1, CHST3, CHTF8, CIMAP3, CISD2, CITED2, CITED4, CIZ1, CKAP2, CKB, CKLF, CKMT1A, CKMT1B, CKS1B, CKS2, CLCA4, CLCN4, CLCN7, CLDN4, CLDN7, CLEC2B, CLGN, CLIP1, CLIP2, CLIP3, CLK1, CLMP, CLN6, CLNS1A, CLTB, CMBL, CMPK1, CMPK2, CMSS1, CMTM3, CNFN, CNGA1, CNKSR1, CNN1, CNNM4, CNTN1, CNTN3, CNTNAP3, CNTNAP3B, COBL, COBLL1, COL12A1, COL4A1, COL5A1, COL6A1, COQ6, COQ7, CORO1A, CORO1B, CORO2B, COTL1, COX7A2L, COXFA4L3, CPA4, CPA6, CPE, CPPED1, CPQ, CPSF4, CPVL, CRABP2, CRAT, CRCT1, CREB1, CREB3, CREB3L1, CREG1, CRELD2, CRISPLD1, CRNN, CRYZ, CSF1, CST3, CSTA, CSTB, CTDSPL, CTH, CTHRC1, CTNNAL1, CTNNBIP1, CTNS, CTPS1, CTSC, CTSD, CTSE, CTSK, CTSL, CTSV, CTTNBP2NL, CTXN1, CWF19L1, CWH43, CXCL1, CXCL10, CXCL11, CXCL14, CXCL16, CXCL17, CXCL2, CXCL3, CXCL5, CXCL8, CYB561A3, CYBRD1, CYC1, CYFIP2, CYLD, CYP1A1, CYP1B1, CYP3A5, CYP4F11, CYP4F12, CYP4F22, CYP51A1, CYSTM1, CYTH2, CYYR1, DAP, DAPP1, DARS2, DCAF16, DCAKD, DCBLD1, DCDC2, DDIT3, DDR1, DDR2, DDX60, DECR1, DEFB1, DEK, DEMA1, DENND1B, DENND2C, DENND6A, DEPDC1B, DEPDC7, DGAT2, DGKA, DGKD, DHCR7, DHFR, DHRS11, DHRS9, DHX58, DIAPH3, DISP1, DKC1, DKK4, DLG1, DLL1, DLX5, DNAH11, DNAJA1, DNAJB9, DNAJC1, DNAJC10, DNAJC15, DNAJC3, DNAJC30, DNMT3B, DOC2B, DOCK5, DOCK8, DPF2, DPYSL2, DPYSL3, DRD2, DRG2, DSC2, DSC3, DSG1, DSG3, DSG4, DSP, DTD1, DTWD2, DTX3L, DUOX1, DUOX2, DUOXA1, DUSP10, DUSP14, DUSP16, DUSP6, DUSP8, DYNC1I2, DYNC1LI2, DYNLL1, DYNLL2, DYRK3, DYRK4, E2F7, EBP, ECD, ECHDC3, ECI2, ECM1, EDA2R, EDARADD, EDIL3, EDN1, EDNRA, EEA1, EEF1E1, EFNA3, EFNA5, EFNB1, EFTUD2, EGFR, EGLN1, EGR1, EGR2, EGR3, EHD3, EHF, EIF2AK2, EIF2AK3, EIF2AK4, EIF2S2, EIF2S3, EIF3B, EIF4EBP1, ELF3, ELF4, ELF5, ELK1, ELMO1, ELOVL1, ELOVL5, ELP3, EMB, EML4, EMP1, EMP3, EMX2, ENAH, ENC1, ENDOD1, ENG, ENPP5, EPAS1, EPB41L2, EPCAM, EPHB3, EPHX1, EPHX3, EPS8, EPS8L1, EPSTI1, ERAP2, ERBB3, ERCC1, ERCC2, EREG, ERH, ERI1, ERICH2, ERN1, ERO1A, ERO1B, ERP27, ERP44, ERVV-2, ETFDH, ETS2, ETV1, ETV3, ETV5, EVA1A, EVL, EVPL, EXOSC5, EXOSC8, EXT1, EYA1, EYA2, EYA4, EZR, F11R, F2RL1, F2RL2, F3, FA2H, FAABTP, FABP5, FADS1, FADS2, FADS3, FAH, FAM107B, FAM110A, FAM110B, FAM111A, FAM117A, FAM117B, FAM167A, FAM171B, FAM20C, FAM216A, FAM234A, FAM25A, FAM25C, FAM25G, FAM3D, FANK1, FAP, FASN, FBL, FBLN1, FBN1, FBXL14, FBXO16, FBXO25, FBXO27, FBXO3, FBXO32, FBXO38, FBXW8, FCHO2, FCHSD2, FDPS, FEN1, FERMT1, FETUB, FEZ1, FGF11, FGF2, FGF5, FHIT, FHL1, FHL2, FHL3, FHOD3, FIGNL1, FILIP1L, FKBP11, FKBP14, FKBP5, FLG, FLI1, FLRT2, FLRT3, FLVCR2, FN1, FN3K, FNDC3A, FNDC4, FOCAD, FOLR3, FOXA1, FOXA2, FOXE1, FOXK2, FPR1, FRMD4A, FRMD4B, FRMD6, FRMPD4, FST, FSTL3, FTL, FUCA1, FUT2, FUT3, FUT8, FXYD3, FZD1, G0S2, G6PD, GAA, GABRE, GABRP, GAD1, GADD45B, GALE, GALNS, GALNT1, GALNT14, GALNT5, GAN, GANC, GAREM1, GATAD1, GBP1, GBP6, GCA, GCLC, GCLM, GCNT2, GCNT3, GCNT4, GCOM1, GDF15, GDPGP1, GET4, GFOD1, GFPT1, GIPC2, GJA1, GJB1, GJB2, GJB3, GJB4, GJB6, GLB1, GLCE, GLDC, GLI3, GLIPR1, GLIPR2, GLIS2, GLS, GLT8D2, GLTP, GLUL, GMPPA, GMPR, GNG11, GNPDA1, GOLGA6L10, GOT1, GP1BB, GPC4, GPER1, GPHN, GPN1, GPR157, GPR176, GPR3, GPR39, GPRC5A, GPRC5C, GPRC5D, GPSM2, GPX2, GPX8, GRB7, GRHL1, GRHL3, GRPEL2, GSDMC, GSTM1, GSTM3, GSTM5, GSTO1, GSTO2, GTF2F2, GTF2H2, GTF2H2C_2, GULP1, GZF1, HACD4, HADH, HAPLN3, HAS3, HBEGF, HCAR2, HCAR3, HDAC2, HELLS, HERC5, HERPUD1, HEXB, HEY1, HIBADH, HIF1A, HIGD1A, HIPK2, HKDC1, HLA-A, HLA-B, HLA-C, HLA-DRA, HLA-F, HLA-G, HM13, HMGB2, HMGCR, HMGCS1, HNF1B, HNRNPA2B1, HOMER1, HOMEZ, HOXA10, HOXA7, HOXB2, HOXB3, HOXB6, HOXB7, HOXB9, HOXD1, HOXD11, HOXD4, HOXD8, HPCAL1, HPGD, HPSE, HSBP1, HSD11B2, HSD17B11, HSD17B12, HSD17B2, HSD17B7, HSDL2, HSP90B1, HSPA13, HSPA1A, HSPA1B, HSPA2, HSPA5, HSPA9, HSPD1, HTR1D, HYOU1, IBTK, ICAM1, ICMT, ID1, ID3, IDH1, IDI1, IDS, IER5, IFFO2, IFI16, IFI27, IFI44, IFI44L, IFI6, IFIH1, IFIT1, IFIT3, IFITM1, IFITM2, IFNE, IFNLR1, IFRD1, IFT122, IFT38, IGF2, IGF2BP3, IGFBP2, IGFBP4, IGFBP7, IGFL1, IGSF11, IGSF9, IKZF2, IL12RB2, IL13RA2, IL17RD, IL17RE, IL18, IL18R1, IL1B, IL1R2, IL1RN, IL20RB, IL22RA1, IL23A, IL27RA, IL2RG, IL33, IL33R, IL36A, IL36B, IL4R, IL6, IL6R, IL6ST, IMMT, INA, INPP4B, INPP5F, INSIG1, INSR, INTU, IRAK1BP1, IRAK3, IRF1, IRF6, IRF9, IRX5, ISG15, ISOC2, ISYNA1, ITGA2, ITGA5, ITGA6, ITGB3BP, ITGB5, ITGB8, ITPK1, ITPR1, ITPR3, ITPRIPL2, ITSN2, IVD, IVL, IVNS1ABP, JADE2, JAK1, JMJD4, JMJD7, JUP, KCNG1, KCNIP3, KCNJ15, KCNJ5, KCNMA1, KCNQ5, KCTD11, KDELR3, KDM1B, KDM2B, KDM7A, KHDRBS1, KIAA0513, KIAA1549L, KIF16B, KIF18A, KIF21A, KIF26B, KIFAP3, KITLG, KLF11, KLF4, KLF6, KLF8, KLF9, KLK1, KLK10, KLK11, KLK12, KLK13, KLK5, KLK6, KLK7, KLRC1, KLRC2, KPNA3, KPRP, KREMEN1, KRT1, KRT10, KRT13, KRT14, KRT15, KRT16, KRT18, KRT23, KRT4, KRT6C, KRT75, KRT78, KRT80, KRTAP2-1, KRTAP2-2, KRTAP2-3, KRTAP2-4, KYNU, L1CAM, LAMA1, LAMB1, LAMP3, LAPTM4B, LARP1B, LAT, LAYN, LBH, LCE3D, LCE3E, LCN2, LCP1, LDLR, LEMD1, LEPR, LEPROTL1, LETM2, LETMD1, LGALS1, LGALS3, LGALS3BP, LGALS7, LGALS9, LGALS9B, LGALS9C, LGALSL, LGR5, LHFPL2, LHPP, LHX1, LIMCH1, LIMS2, LINGO2, LIPH, LIPK, LMAN1, LMBR1L, LMBRD2, LMF2, LMO4, LMO7, LOX, LPAR5, LPCAT1, LPCAT2, LPCAT3, LPCAT4, LPXN, LRG1, LRP8, LRRC37A3, LRRC58, LRRC8A, LRRC8C, LRRC8D, LRRN1, LRRN4, LSM8, LSS, LTBP1, LTBR, LY6D, LY6G6C, LYN, LYPD3, LZTFL1, M1AP, MACC1, MACF1, MACROD2, MADD, MAGED4B, MAL, MAL2, MALL, MAMDC2, MAN1A1, MANBA, MANEA, MANEAL, MANF, MANSC1, MAP2, MAP2K2, MAP2K6, MAP3K1, MAP3K12, MAP3K13, MAP3K8, MAPK10, MAPK3, MAPKAPK3, MAPRE2, MARCKSL1, MARK1, MAT2A, MBD4, MBNL2, MBOAT1, MBOAT2, MCOLN3, MCPH1, MCTP1, ME1, ME2, MED10, MED15, MEIS2, MEPCE, MEST, MEX3B, MFAP2, MFAP5, MFF, MFHAS1, MFSD1, MFSD6, MGAT2, MGST2, MIA3, MICA, MILR1, MINPP1, MIS12, MIS18A, MISP, MKNK2, MLH1, MLLT11, MLST8, MMAB, MME, MMP10, MMP2, MMP7, MMP9, MOB3B, MOCOS, MOK, MON1B, MORC4, MOSPD3, MOXD1, MPHOSPH9, MPI, MPP7, MPST, MPZL2, MRGPRD, MRGPRX3, MRPL17, MRPS11, MRPS17, MRPS18B, MSANTD4, MSC, MSI2, MSLN, MSRB3, MST1R, MSTO1, MT1E, MT1F, MT1G, MT1H, MT1M, MT1X, MTAP, MTHFD1L, MTHFD2, MTHFR, MTHFS, MTIF2, MTM1, MTMR3, MTMR4, MTO1, MTSS1, MTUS1, MTX1, MUC1, MUC15, MUC16, MUC21, MUC3A, MVD, MVK, MX1, MXD1, MXRA5, MXRA7, MXRA8, MYADM, MYBBP1A, MYCBP, MYD88, MYDGF, MYH14, MYLK, MYO1B, MYO5A, MYO5B, MYO5C, NAAA, NANOS1, NAP1L1, NAPEPLD, NAV2, NBAS, NBEAL2, NCAPD2, NCCRP1, NCF1, NCF2, NCKAP5, NDE1, NDFIP1, NDFIP2, NDRG2, NDRG4, NDUFAF2, NDUFAF3, NEDD4, NEFL, NEK7, NEO1, NET1, NEURL4, NEXN, NFE2L3, NFIC, NFIL3, NFU1, NGEF, NHERF1, NIFK, NINJ1, NIPAL2, NIPAL4, NIPSNAP1, NLRP1, NLRP2, NMI, NNMT, NNT, NOB1, NOLC1, NOMO1, NOMO2, NOMO3, NOP56, NOP58, NOSTRIN, NPC1, NPEPL1, NPIPA1, NPIPA2, NPIPA3, NPIPA5, NPIPA7, NPIPA8, NPNT, NPRL3, NPTXR, NQO1, NQO2, NR1D1, NR1D2, NR4A2, NRARP, NRCAM, NRG1, NRP2, NSDHL, NSMAF, NSUN5, NT5C3A, NT5DC1, NTM, NTN4, NTNG1, NUAK1, NUAK2, NUDT14, NUDT4, NUDT5, NUMBL, NUPR1, NXPE3, NYNRIN, OAS1, OAS2, OAS3, OCIAD2, OGFR, OGFRL1, OLFML2A, OPN3, OR2A7, OR4D2, ORAI2, ORAI3, ORC3, ORC4, OSBP2, OSBPL10, OSBPL11, OSTC, OSTF1, OTUD3, OVCH2, OVOL1, P2RX4, P2RY2, P3H2, P4HA1, PABPC4, PADI1, PADI3, PAFAH2, PAICS, PAK3, PALM, PALMD, PAMR1, PANX1, PAPPA2, PAQR5, PARP12, PARP14, PARP9, PARVB, PATL1, PATZ1, PAX8, PAX9, PBDC1, PCBP4, PCCB, PCDHB11, PCK2, PCLO, PCSK6, PCSK7, PCSK9, PCYT1B, PCYT2, PDCD10, PDCD1LG2, PDCD6IP, PDE4C, PDE5A, PDGFB, PDIA4, PDIA5, PDIA6, PDK1, PDLIM2, PDP1, PDPN, PDPR, PDZK1IP1, PDZRN3, PECR, PEG10, PELI1, PELI3, PEPD, PER1, PER3, PERP, PEX6, PGBD5, PGF, PGK1, PGLYRP3, PGLYRP4, PGM2L1, PGM3, PGP, PHACTR2, PHACTR4, PHGDH, PHLDB1, PHLDB2, PHYHIPL, PHYKPL, PI3, PIGA, PIGN, PIK3C2A, PIK3C2G, PIK3CD, PIK3R1, PIK3R3, PIM1, PIM2, PIR, PITHD1, PITX1, PKD2, PKIA, PKP1, PLAC8, PLAT, PLAU, PLAUR, PLBD1, PLBD2, PLCB1, PLCE1, PLD3, PLD5, PLEKHA1, PLEKHA7, PLEKHG5, PLEKHG6, PLEKHH2, PLEKHM1, PLK2, PLOD1, PLPP3, PLPP4, PLPPR2, PLS1, PLS3, PLSCR1, PLTP, PMEPA1, PML, PMP22, PMPCA, PNLIPRP3, PNPLA3, PNPT1, POF1B, POGLUT1, POLD2, POLE4, POLR1E, POMGNT1, POMT1, POR, POSTN, POU2F3, PPARD, PPARGC1A, PPAT, PPIB, PPL, PPM1L, PPP1R12B, PPP1R13L, PPP1R3B, PPP2R3A, PPP4R1, PPT1, PRB1, PRB2, PRDM1, PRDM10, PRDM16, PREB, PRELID2, PRKAA2, PRKAB1, PRKACB, PRKAG2, PRKCE, PRKCQ, PRKCZ, PRMT5, PRMT6, PRMT8, PROX1, PRPF19, PRR16, PRR5L, PRRG4, PRSS16, PRSS2, PRSS22, PRSS3, PSAT1, PSCA, PSG4, PSIP1, PSMA3, PSMB8, PSMD9, PSMG1, PSORS1C1, PSPC1, PSPH, PTAFR, PTGER4, PTGFRN, PTGS1, PTHLH, PTK6, PTP4A2, PTPN20, PTPN21, PTPN9, PTPRJ, PTPRK, PTPRM, PTPRU, PTRH2, PUDP, PYCR1, PYGO1, PZP, QPCT, QPCTL, QPRT, RAB11FIP1, RAB11FIP2, RAB12, RAB19, RAB1A, RAB1B, RAB25, RAB27A, RAB34, RAB35, RAB36, RAB38, RAB3D, RAB43, RAB6B, RAB7B, RAD51C, RAD54L2, RAET1G, RAET1L, RAP1A, RAP1GAP2, RAPGEF5, RAPGEFL1, RARRES1, RASA1, RASAL2, RASGEF1B, RASGRF2, RASSF8, RAVER2, RBBP8, RBCK1, RBMS2, RBP1, RCBTB2, RCL1, RDH11, RDH13, REC8, REEP6, REL, REV3L, RFC4, RFWD3, RFX7, RFXANK, RGCC, RGS2, RHBDL2, RHCG, RHNO1, RHOBTB1, RHOBTB2, RHOD, RHOF, RHOQ, RHOV, RHPN2, RILPL2, RIPK2, RLIM, RMND1, RNASET2, RNF103-CHMP3, RNF128, RNF141, RNF144B, RNF152, RNF187, RNF19B, RNF213, RNF225, RNF39, RNF41, RNFT1, RNLS, ROBO3, ROGDI, ROPN1L, ROR1, ROR2, RPF2, RPL10A, RPL13, RPL22L1, RPL29, RPL7A, RPP21, RPS3A, RPS6KA1, RPS6KA2, RPS8, RPS9, RPTN, RPUSD1, RRAD, RRAGD, RRAS2, RRM1, RSL1D1, RTKN, RTKN2, RWDD2A, S100A10, S100A13, S100A7, S100A7A, S100A8, S100A9, S100P, S1PR5, SACK1A, SACK1F, SAMD4A, SAMD5, SAMD9, SAMD9L, SAMHD1, SARM1, SASH1, SAT1, SAT2, SATB1, SATB2, SBSN, SCARA3, SCARB1, SCD, SCD5, SCEL, SCFD2, SCGB1A1, SCLT1, SCML1, SCN9A, SCNN1A, SCNN1G, SCP2, SCYL1, SDC1, SDC2, SDC3, SDCBP2, SDHB, SDK2, SDR16C5, SDR39U1, SDSL, SEC13, SEC16A, SEC24D, SEC61A1, SEC63, SEL1L, SEMA3B, SEMA4D, SEMA5A, SEMA6A, SEMA7A, SERINC3, SERINC5, SERPINA1, SERPINA3, SERPINB1, SERPINB11, SERPINB13, SERPINB2, SERPINB3, SERPINB4, SERPINB7, SERPINB8, SERPINE1, SERPINF1, SERPING1, SERPINH1, SESN1, SESN2, SETX, SFR1, SFRP1, SFXN5, SGCE, SGIP1, SGPP2, SGTB, SH3BP1, SH3BP4, SH3D19, SH3RF2, SHC4, SHMT1, SHMT2, SHTN1, SIAH2, SIAH3, SIGMAR1, SIM1, SIM2, SIPA1L1, SIX1, SKAP1, SKIL, SLAIN2, SLAMF7, SLBP, SLC15A1, SLC15A2, SLC16A13, SLC16A4, SLC16A5, SLC16A9, SLC18B1, SLC1A4, SLC1A5, SLC1A6, SLC20A1, SLC23A2, SLC25A1, SLC25A36, SLC25A37, SLC25A38, SLC25A43, SLC27A2, SLC29A2, SLC2A12, SLC2A14, SLC2A3, SLC2A4RG, SLC2A6, SLC2A9, SLC31A1, SLC31A2, SLC33A1, SLC35A3, SLC35B1, SLC35D1, SLC35F3, SLC35F6, SLC38A12, SLC39A11, SLC39A14, SLC39A2, SLC39A4, SLC3A2, SLC44A3, SLC44A4, SLC44A5, SLC46A1, SLC46A3, SLC4A11, SLC5A1, SLC67A1, SLC6A11, SLC6A14, SLC6A15, SLC6A2, SLC6A9, SLC7A1, SLC7A11, SLC7A5, SLC7A8, SLCO4C1, SLFN5, SLITRK6, SLK, SLPI, SLTM, SMAD3, SMAD7, SMAGP, SMIM24, SMPD2, SMTN, SMUG1, SMURF1, SMURF2, SNAPC1, SND1, SNRNP35, SNRPA1, SNRPN, SNTB1, SNX24, SOCS2, SOCS6, SOD2, SORL1, SORT1, SOWAHB, SOX15, SOX2, SOX4, SOX9, SP100, SP110, SP140L, SPAG1, SPAG4, SPARC, SPCS3, SPDEF, SPHK1, SPIN4, SPINK5, SPINK6, SPINK7, SPMAP2, SPMIP4, SPNS2, SPOCD1, SPP1, SPPL2A, SPRED1, SPRR1A, SPRR1B, SPRR2A, SPRR2B, SPRR2D, SPRR2E, SPRR2F, SPRR2G, SPRR3, SPSB1, SPTSSB, SPX, SQLE, SRA1, SRC, SRD5A3, SREBF1, SREK1IP1, SRGAP2, SRGAP3, SRP19, SRPX, SRPX2, SRXN1, SSC4D, SSH1, SSR1, SSR2, ST14, ST3GAL4, ST3GAL5, ST6GALNAC1, STARD4, STAT1, STAT2, STAT4, STC1, STC2, STEAP2, STEAP4, STIL, STK17A, STK38L, STK39, STMN1, STOX2, STRIP2, STT3A, STX12, SUCLA2, SUDS3, SULF1, SULF2, SULT2B1, SUPT6H, SURF1, SUSD4, SVBP, SVIP, SWI5, SYDE1, SYNDIG1, SYNGR1, SYT1, SYTL2, TACSTD2, TAF1D, TAF9, TAF9B, TAGLN, TAGLN2, TANC1, TAPBPL, TBC1D1, TBC1D2, TBC1D3K, TBC1D7, TBL1X, TC2N, TCEA1, TCEAL8, TCF4, TCF7L2, TCFL5, TCN1, TCN2, TCP11L2, TDRKH, TENM2, TEX261, TFAP2C, TFPI2, TFPT, TGFA, TGFB2, TGFBR1, TGIF2, TGM2, TGM5, THAP10, THAP4, THAP5, THBS1, THBS2, THG1L, THNSL2, THOC3, THRAP3, TIA1, TIAM1, TIMM10, TIMM10B, TIMM9, TIMP1, TINCR, TJP3, TKT, TLL2, TLR2, TLR3, TM4SF1, TMC7, TMED5, TMED7-TICAM2, TMEM109, TMEM116, TMEM120A, TMEM128, TMEM132A, TMEM139, TMEM140, TMEM141, TMEM154, TMEM184A, TMEM200A, TMEM214, TMEM217, TMEM222, TMEM238, TMEM243, TMEM255B, TMEM38B, TMEM40, TMEM41B, TMEM45A, TMEM45B, TMEM47, TMEM63A, TMEM64, TMEM79, TMEM86A, TMEM97, TMEM98, TMEM9B, TMOD3, TMPO, TMPRSS11A, TMPRSS11B, TMPRSS11D, TMPRSS11E, TMPRSS11F, TMPRSS13, TMPRSS4, TMTC1, TNC, TNFAIP6, TNFSF10, TNIK, TOM1L1, TOM1L2, TOMM34, TOX2, TOX3, TP53AIP1, TP53I11, TPBG, TPM1, TPM2, TPM4, TPMT, TRANK1, TRAPPC2L, TRAPPC8, TRIB1, TRIB3, TRIM22, TRIM24, TRIM25, TRIM29, TRIM44, TRIM59, TRIM69, TRIO, TRIP10, TRNP1, TRPV6, TRUB2, TSC22D1, TSC22D2, TSC22D3, TSKU, TSPAN13, TSPAN2, TSPAN5, TSPAN6, TSPAN9, TSPYL2, TST, TTC28, TTC39C, TTC7B, TTC9, TTLL12, TTYH3, TUBA1A, TUBA4A, TUBB3, TUBE1, TUFT1, TULP3, TXLNA, TXNDC12, TXNIP, TXNL4B, TXNRD1, TYSND1, TYW3, U2SURP, UBA7, UBB, UBE2J1, UBIAD1, UCHL1, UCHL3, UCK2, UCP2, UEVLD, UGCG, UGDH, UGGT2, UGT1A1, UGT2B7, ULK3, UNC5B, UPF3A, UPK1A, UPK1B, UPK3B, UPP1, USP10, USP11, USP18, USP2, USP36, USP40, USP53, USP54, USP6NL, UTRN, UXS1, VAC14, VAMP3, VAMP8, VCAN, VDR, VEGFA, VEGFB, VEZT, VGLL1, VGLL3, VIM, VIPR1, VKORC1, VPS11, VPS37B, VPS37C, VPS4B, VSIG10L, VSNL1, VTCN1, WASF3, WDR19, WDR43, WDR91, WFDC12, WFS1, WIPI1, WNK4, WNT7A, XAF1, XDH, XG, XPOT, XPR1, YDJC, YIF1B, YOD1, YPEL3, ZBED8, ZBTB2, ZBTB20, ZBTB44, ZBTB7A, ZC3H12C, ZC3HAV1, ZC4H2, ZCCHC17, ZCCHC7, ZDHHC13, ZDHHC17, ZFAND1, ZFAND2A, ZFAND3, ZFP36, ZFP57, ZG16B, ZNF114, ZNF143, ZNF165, ZNF185, ZNF282, ZNF331, ZNF358, ZNF362, ZNF365, ZNF37A, ZNF382, ZNF440, ZNF486, ZNF528, ZNF608, ZNF619, ZNF622, ZNF703, ZNF704, ZNF736, ZNF750, ZNF75D, ZNF768, ZNF883, ZSWIM7, ZXDC
Column: 10522_2024_10126_MOESM1_ESM.csv--Gene_Symbol

Paper: PMC11486819 (part 1 of 3)
